Paper: PMC5432357
Source: Rummagene, which extracts columns of genes from supplementary tables. Genes are given as human symbols even where the study used another organism, and not in the table's order.

Column: oncotarget-08-27547.nxml--Targets
Caption: miRNA genes in bladder cancer tissues is significantly upregulated (>15%) [20]. The expression of miR-1**3**  Epigenetic modifications of miRNAs in bladder cancer-PAQR3UHRF1ZEB1/ZEB2SRSF2/PLAU/HIC2HNF4GAREG/BCLAF1ADAM9BCL6FGFR3
Genes (6): ADAM9, BCL6, FGFR3, HNF4G, PAQR3, UHRF1
